Gene lists read by software from the paper's tables and supplementary files (Rummagene). Names were converted to human gene symbols, whatever the organism studied; row order is not kept.

Genes (15): MAPK1 PTGS2 MYC MMP9 JUN MAPK8 VEGFA EGF TNF IL6 MAPK3 CASP3 AKT1 FOS TP53
Column: JHE2022-5708769.nxml--Name
Caption: node degree of 40, 57 targets were identified, which are ranked by degree in **Table 1**  Targets of above-average node degree rankingADIPOQCRPCAV1STAT1IFNGNR3C1CDKN1ASOD1NFKBIAMMP3NOS2MMP1--

Genes (15): MTOR IL1B NOS3 SIRT1 ESR1 CCL2 EGFR CCND1 CYCS MMP2 PPARG IL10 CXCL8 CAT MAPK14
Column: JHE2022-5708769.nxml--Name_1
Caption: node degree of 40, 57 targets were identified, which are ranked by degree in **Table 1**  Targets of above-average node degree rankingADIPOQCRPCAV1STAT1IFNGNR3C1CDKN1ASOD1NFKBIAMMP3NOS2MMP1--

Genes (15): SPP1 ERBB2 PTEN CASP9 HIF1A IL4 MPO CASP8 RELA SERPINE1 HMOX1 AR APP ICAM1 IL2
Column: JHE2022-5708769.nxml--Name_2
Caption: node degree of 40, 57 targets were identified, which are ranked by degree in **Table 1**  Targets of above-average node degree rankingADIPOQCRPCAV1STAT1IFNGNR3C1CDKN1ASOD1NFKBIAMMP3NOS2MMP1--

Genes (12): STAT1 CRP ADIPOQ SOD1 NFKBIA MMP1 NR3C1 NOS2 CAV1 CDKN1A IFNG MMP3
Column: JHE2022-5708769.nxml--Name_3
Caption: node degree of 40, 57 targets were identified, which are ranked by degree in **Table 1**  Targets of above-average node degree rankingADIPOQCRPCAV1STAT1IFNGNR3C1CDKN1ASOD1NFKBIAMMP3NOS2MMP1--

Paper: PMC9410932
